Paper: PMC11578311
Gene lists read by software from the paper's tables and supplementary files (Rummagene). Names were converted to human gene symbols, whatever the organism studied; row order is not kept.

Column: ADVS-11-2310282-s002.xlsx-Supplementary_table_14-pathway_name
Genes (72): AGRN, ALCAM, APP, BST2, CALCR, CD200, CD22, CD226, CD274, CD48, CD52, CD6, CD86, CD96, CDH1, CDH5, CHDH, CRYGC, CSPG4, EGF, ENTPD1, ESAM, F11R, FCER2, FLT3, FN1, GRN, IBSP, ICOS, IGF1, IL16, IL17A, IL1A, IL2, IL4, IL6, KIT, L1CAM, LAIR1, LCK, LIFR, MAG, MIF, MPZ, NAMPT, NCAM1, OSM, PECAM1, PROS1, PSAP, PTN, PTPRC, PTPRM, PVR, RELN, RNASE2, SELL, SELPLG, SEMA3B, SEMA3F, SPP1, THBS1, THY1, TNF, TNFRSF9, TNFSF11, TNFSF12, TNFSF14, VEGFA, VSIR, VTN, VWF
